Paper: PMC8122380
Gene lists read by software from the paper's tables and supplementary files (Rummagene). Names were converted to human gene symbols, whatever the organism studied; row order is not kept.

Column: HEP4-5-760-s001.docx-3-Gene_Symbol
Caption: prognosis or diagnosis (TRIPOD) standards for reporting of biomarker studies were met (Supporting Table **S1**)  Supplementary Material  Click here for additional data file
Genes (93): NRCAM FSTL3 LIFR CTSH SHBG ROBO2 CHST15 SELE FAM3B FLRT2 FAP IGFBP3 EPHB2 CTSD TEK EPHA2 TNFRSF21 CD93 DKK3 CCL19 CD5L RELT TNFSF8 CD48 NOTCH3 RTN4R LGALS3BP NLGN4X CSF1R HS6ST1 ENPP7 FAS SERPINE2 LTBP4 IGF1R COLEC11 CTSZ MRC2 PAPPA INSR TIMP3 IGFBP1 CXCL13 TNC UNC5C TGFBI IL22RA2 LSAMP BCAM VCAM1 CD300C PRSS22 MMP7 CCL21 IL1R1 FCER2 CNDP1 CD33 PIGR CNTN2 FCGR3B IL18BP PLXNB2 SPON1 TIE1 HAVCR2 IGFBP2 JAG1 CD163 STC1 IGFBP7 THBS2 ANGPT1 IL27RA APCS TNFRSF1B C7 ALCAM CADM1 EFNA4 LUM IGF1 PLAU MRC1 CXCL6 IL17RA EFEMP1 TIMP1 GDF15 NRXN3 CRELD1 CD274 FUT5

Column: HEP4-5-760-s001.docx-4-Gene_Symbol
Caption: prognosis or diagnosis (TRIPOD) standards for reporting of biomarker studies were met (Supporting Table **S1**)  Supplementary Material  Click here for additional data file
Genes (28): CHST15 BID S100A9 GPC3 FGFR1 JAG1 TNFAIP6 GSTP1 NGF SHBG SLAMF7 KIR3DS1 NRXN3 BIRC7 EFEMP1 LBP CD200R1 MRC1 TEK GFRA2 SELE HS6ST1 PLXNC1 TIMP2 CXCL12 BMP10 NRP1 STC1
